Paper: PMC5087812
Source: Rummagene, which extracts columns of genes from supplementary tables. Genes are given as human symbols even where the study used another organism, and not in the table's order.

Column: v1.xml-Table_1-Unnamed_1
Genes (5): CHRNA3, EGLN2, FAM13A, HHIP, RIN3

Column: v1.xml-Table_2-Unnamed_1
Genes (27): ADAM19, ADGRG6, AGER, ARMC2, CCDC38, CDC123, CFDP1, FAM13A, GSTCD, HDAC4, HHIP, HTR4, KCNE2, LRMDA, LRP1, MECOM, MFAP2, MMP15, NCR3, PID1, PTCH1, RARB, SPATA9, TGFB2, THSD4, TNS1, ZKSCAN3

Column: v1.xml-Table_3-GENE1
Genes (5): CHRNA3, FAM13A, HHIP, POFUT1, RIN3
